Paper: PMC8998942
Source: Rummagene, which extracts columns of genes from supplementary tables. Genes are given as human symbols even where the study used another organism, and not in the table's order.

Column: ijms-23-03785.nxml--Unnamed_1
Caption: heavily dependent on certain SLC transporters, namely glucose transporters (GLUTs) and monocarboxylate transporters (MCTs) (**Table 1**)  The facilitative glucose transporters (GLUTs) and sodium-dependent glucose co-transporters (SGLTs) in the human nervous systemSLC2A1GLUT2GLUT3GLUT4GLUT5GLUT6GLUT7GLUT8SLC5A1SGLT2SGLT3
Genes (8): SLC2A6 SLC2A5 SLC2A2 SLC2A4 SLC2A3 SLC5A2 SLC5A4 SLC2A7
